Source: Rummagene, which extracts columns of genes from supplementary tables. Genes are given as human symbols even where the study used another organism, and not in the table's order.

Genes (2240): MPO, DENND4A, CAMTA1, MARK2, NT5C3A, LAMP2, CSF2RB, NUP58, TRPM7, CAMK2G, MAPK14, RPL15, CENPE, PPP1R21, MT2A, EIF5A, PPP2R2A, TMEM245, RAP1GDS1, NDUFB6, SMC4, UBN1, BAZ2B, LMO4, CMSS1, ITM2C, NBAS, LY96, GLT1D1, PYCARD, FAU, CDK6, RPS4X, RAP1B, RPS6KA2, WDTC1, NDUFB1, SULF2, RAC1, WDPCP, RPS19, RPL11, RPS13, NCF1, MACROH2A1, NHERF1, RPS9, STEAP4, RNF111, RSU1, LCORL, COMMD10, OAZ1, SRPK1, ARFIP1, FAM193A, CD63, EID1, GIMAP4, CEP192, KIAA0825, PPP2R5A, CLNS1A, CBFB, TPX2, EFHD2, PADI4, YWHAG, RBMX, HPRT1, HLA-A, DOCK5, MEGF9, IL17RA, RPS15, MAT2B, CENPC, SNX13, TMEM154, NME2, SMARCA4, SP110, RPS6KA5, PPM1L, WDR43, RTN3, TLR1, RAB1A, CHCHD3, LAMTOR1, LCN2, ASB3, CTCF, TAF1D, NIN, CDYL, SYNRG, NACA, ANKRD13A, YAF2, PTPN2, ZMYND8, CBX3, ZNF804A, MPHOSPH9, U2SURP, GIT2, BIN2, AP2B1, SRP72, NUP98, ELANE, SCAND1, DDX17, WTAP, SNAP23, GBP2, SYNE1, GLUL, YBX3, CRYBG1, MMP9, DDX60, ARMC8, NFKBID, AGTPBP1, STAT1, TPM3, HNRNPA3, SCMH1, CEACAM1, RPS6KA1, LTF, TFCP2, ANKHD1, IQSEC1, RPL4, INSR, SPTLC2, RPL26, LARP1, FOXO3, CDC42SE2, SLC4A7, CD58, PPM1A, UBE2N, NCOA4, RAD51B, HUWE1, RCSD1, DICER1, RPL21, LRBA, SMARCA2, PUM2, NDEL1, RNF130, TIMP1, ENO1, RCOR1, NDUFS5, VSIR, AK2, CASK, IKZF1, RFC1, GMCL1, TXNIP, GCA, NUSAP1, NSRP1, SUMF1, STK3, DST, RPL36A, RAG1, FAM111A, C18orf32, LST1, RALBP1, CMIP, LRRFIP2, ACTR3, NIPBL, KDM2A, BRD4, SRSF5, HSBP1, CD99, STOM, TMEM165, LUC7L, DDX42, DYRK1A, IFITM3, RNF149, HCST, FABP5, RNASEK, IFRD1, MARCHF7, MYH9, PPP3CA, ZNF586, STRN3, LIN54, ELOB, HNRNPH3, ELF2, TRPS1, PPA2, CD2AP, GTF3A, SIL1, AFG2A, MAML2, NRXN1, MAN1A2, SRPK2, RPL35A, FUT8, CFLAR, PNRC2, NUCLEOLIN, PDSS2, UBE2W, ANKRD28, TASOR, MMS22L, ANKRD22, UHRF2, CNN2, CALM1, ZNF644, TMBIM6, RPL27, ST13, PACS1, RPL22, RPL29, SERINC3, CEBPB, DIAPH3, H2AC25, WIPF2, ZFP36, SNRPF, NDUFS4, FOXO1, RPSA, HIPK3, NOP10, TCF12, ZNF451, MBNL2, STAG1, ZNF106, EP300, NCOA3, CRISPLD2, PLAC8, REPS2, TBC1D5, PHF3, SLC16A3, RSAD2, HBA2, CCT2, CWC27, RBBP4, PJA2, GATAD2A, ATP5MC1, FRAT2, TIMM8B, FAM135A, WDFY3, DDX60L, ITGAX, VPS13B, NDUFAF6, EIF3M, DAD1, RGS2, OCIAD1, NR3C1, SYNE2, CPNE3, DIS3L2, YWHAQ, NEK7, STX8, ASAP1, INTS6, TLE5, LIMD2, ATP5MJ, USP33, SLC25A37, ETF1, RPS8, RPS3, NOP53, ARID3A, EXOC6, SAT1, PPP3CB, CIRSR, STRBP, PRCP, CTSS, DECR1, DUT, CCDC88A, HSP90AA1, SIK3, RABGEF1, CFL1, SPATS2, CHPT1, RNF38, IP6K1, IPO7, MYADM, CYRIA, TUBB4B, ATP6V0B, BBLN, RBP7, CNPY3, KDM5B, AKT3, ALPK1, DOCK10, ZFAND6, MKI67, TM9SF3, EEF1A1, LTB, VASP, CDC42, CREBRF, RBM47, CLSPN, PLCL2, RBM27, GABPB1, DEK, NKAIN2, HSDL2, GPAT3, NEDD8, YIPF4, NDUFC2, SPPL2A, UBE3C, CSGALNACT1, SLCO4C1, ANP32B, MYD88, PNN, EIF4A2, UBE2I, GLIPR1, BAZ1A, ANPEP, NDFIP1, EIF2S2, CYBB, UPF2, ZMYM4, SMG1, RPL14, SP3, DCAF7, TANK, VPS8, KDM1A, SMAP1, CDC42EP3, THOC7, IER2, GMPS, PCNA, RASSF2, ZKSCAN1, PPIG, PKD2, CREB5, PTPN6, TBXAS1, RPS23, DARS1, ALOX5, RREB1, LSM8, ATP11A, SPEN, ZNF518A, MOB3B, RPL35, IVNS1ABP, RPL28, HLA-E, RNASET2, CYFIP2, NAPA, MAN1A1, ZFP36L2, EIF3D, PKN2, TRA2B, ETFA, TASOR2, CR1, CAP1, ATF2, POU2F1, RBL2, GALNT2, VPS13C, PSMA2, STIM1, S100A9, SARAF, EEF1G, MPRIP, CTSC, OS9, PIP4P2, BOD1L1, RNF220, BTBD7, MIS18BP1, LRPPRC, RACK1, UTRN, CD53, REV3L, RALGAPA2, IFIT3, DRC8, SIPA1L3, KDM4C, DAPP1, APC, SLBP, FCGR3A, SERINC1, HIPK1, NR2C2, EZR, IREB2, RAP1GAP2, ANP32E, PLEKHA5, MRPL33, ATAD2B, RCC2, LRRK1, PTPRD, ATG3, HIPK2, ATP5MF, MSRA, UBE2K, HELLS, STAT5B, RPL27A, ADNP, MSRB3, EIF4B, POLE3, TXN, DNAJC7, IGFBP7, COMT, G3BP1, RPL12, R3HDM2, MBP, CEP85L, POLR2B, ANP32A, URI1, TNK2, CCAR1, EVI2A, TLK1, SENP6, CYLD, SET, RPL22L1, B4GALT5, CASP8AP2, CSGALNACT2, BACH1, AKAP12, PLCG2, TNKS, DHX9, BRIP1, EIF3L, SAMD8, RSRP1, LAT2, EIF1AX, LRMDA, PTPRA, NEDD9, SERF2, SIGLEC5, GYG1, SNRPE, SERPINA1, RB1CC1, RAB18, L3MBTL4, SLC38A2, RFX3, MYC, RPS2, PPP4R3A, SERINC5, ARHGAP30, SLCO3A1, CEP350, ARPC3, PNRC1, PSME2, ARFGEF2, FIP1L1, PSAP, APOLD1, DLG1, UBL5, DGCR2, CCDC14, PLSCR1, INPP4B, ZFP36L1, MAP3K5, IQGAP2, HSPE1, SNX18, GDI2, RBM8A, APOL6, BID, SESN3, DNAJC5, HIVEP2, JUNB, SLX4IP, MZT2B, ANKRD17, ARSG, SEMA4A, SRSF1, CSTB, TAF15, MYL12B, USP1, XYLT1, C5AR1, HMGN2, CCT8, NAA50, RYBP, TUBA4A, CORO1A, DNAJC1, HNRNPAB, TAPBP, KIAA0319L, TNFRSF1B, LSM5, PHKB, BLTP3B, MON2, ATOSA, SLC25A5, MCL1, LCP1, PRR13, CLIP1, ZC3H15, ATP6AP2, DAZAP2, SMARCA5, NUP205, RPL13, PIAS1, CD44, CLASP2, HNRNPM, MPP7, CSDE1, ETS2, RAB14, IDS, ACYP2, GPSM3, TUBA1A, CAPG, THUMPD2, LRP10, FOXJ3, SQSTM1, PPP1R18, NPEPPS, EVI5, ZNF254, HNRNPDL, ADGRG3, S100A10, KIF2A, TMEM50A, C1D, TMCC3, CD24, PRKCB, MAP1LC3B, KIAA0232, USP7, PDCD6IP, CENPP, WWOX, UBE2E1, EIF3J, GNAI2, PAG1, ETV6, OGDH, TTLL5, TRIM24, PPHLN1, IGLL1, RIOK3, ITGA4, MTHFS, PIK3CG, ARGLU1, PPP4R3B, COG5, STARD7, RAF1, NDUFB9, PTBP3, SDCBP, ARHGAP11B, CMTM7, IFNGR2, NLRP12, ZNF431, MYO9A, PUM1, CAPZA2, ETFB, HP, LPIN2, ABHD5, CALR, R3HDM4, NADK, RPS5, RALB, ZNF638, PHIP, AMBRA1, COX7C, TM9SF2, CAMP, PRKACB, MCU, ARIH1, BIRC6, TNPO1, PALM2AKAP2, OSTC, TRIM13, SNRNP200, RPLP1, TYMS, JAZF1, ACBD6, DIAPH1, NAGK, SEM1, TTBK2, SVIP, MZB1, CRK, GPBP1L1, ZHX2, TSPAN2, RPS27A, CPPED1, HNRNPU, KDM1B, TAX1BP1, FTH1, CEBPD, NR6A1, MBNL3, LYN, CCT4, GPHN, SLC60A2, ACAP2, NCOA2, UBE2E2, RTRAF, RPL7A, TAGAP, OGT, ARPC4, ISG15, FGL2, TAF3, RNF115, RC3H2, POLQ, ERGIC1, MAPKAP1, TAP1, CLEC4A, RUNX1, SEPTIN9, PEBP1, VAV1, SEC22B, HMGB2, FAM177A1, KDM7A, CLINT1, PDCD4, ATAD5, TRIM44, CKS2, OXSR1, NASP, RPS15A, MAML3, SREBF2, RPS25, PPIP5K2, AFF1, BLTP1, CBL, SLA, GSPT1, PKP4, ANXA11, RPS3A, RASA1, ST6GALNAC3, CSNK2B, RAB31, BBX, SLC44A2, CNOT1, ST8SIA4, ITGAM, CENPF, DENND1A, PAK1, INO80, ATG10, ACIN1, RPS27, FER, ACACA, NUP107, KATNBL1, PSEN1, RTN4, TACC1, SLC22A15, VAMP2, WDFY2, OLA1, ARG1, NFATC3, TBL1XR1, TREM1, ASCC3, SELPLG, PTPN22, ATR, ARID5B, MTF1, SEC61G, TMEM164, CRLF3, KRTCAP2, KLF6, ENTPD1, NCF2, MOSPD2, LYST, CLK1, PDS5B, FCER1G, DPYD, SEC31A, CPEB2, EEF1B2, HLA-DRB5, NAV1, YTHDF3, DGLUCY, BLM, GBA1, WARS1, ABHD2, SRSF11, TECPR2, SYK, PRDX1, COL24A1, SRP9, SFPQ, MX1, SNX6, ITM2B, RSRC2, YWHAB, GABARAPL2, PICALM, SH3GLB1, YWHAE, CTSB, ACOX1, TRIM28, TBL1X, TAGLN2, NBN, BCLAF1, TPT1, HBS1L, RBL1, TAFA2, FYN, GBP5, VDAC1, ADAR, CTSD, LDHB, COPB1, RTF1, ATXN1, TNFAIP6, GSN, VPS53, ASXL1, HDLBP, LAMTOR3, NONO, PIBF1, GAB2, RFLNB, DDX39B, SNRPB, TOP2B, C2CD5, ANLN, CD37, USP34, IRF2, COTL1, H3-3B, WSB1, PSD3, RETN, ZNF90, AOAH, THOC2, PLXNC1, PRIM2, DDX46, SRSF3, ASPH, LTA4H, IQGAP1, IPCEF1, ATXN2, AKAP10, FCAR, PPP1R14B, SETD3, NDUFB11, PAX5, RPL36, MT-ATP6, TLK2, LAMTOR5, NAP1L4, CD46, EVI2B, HMGA1, BANK1, IFI44, GNAQ, TIMP2, SON, TPI1, RAB27A, LUC7L2, FOXP1, RFWD3, DIP2B, ARHGAP5, YWHAZ, ATF6, BACH2, H4C3, MIB1, RPL13A, RIGI, HNRNPA2B1, RBM6, IFIT2, TP53BP1, ATP6V1B2, XPO1, CHD4, KLHL2, EIF4G3, DHRS9, PTPN12, IKBIP, NMI, PCMT1, MCTP2, ZNF326, HBB, SIPA1L1, NCF4, HNRNPF, SARNP, GPATCH8, FAM13B, MX2, GSR, AUTS2, HSP90AB1, TBCK, CAMKK2, PAICS, ARID2, CD9, ARL6IP5, DUSP1, MYL12A, HECTD4, CYSTM1, MTF2, CDKAL1, FPR1, HLA-DRA, GOPC, ANXA5, H1-10, BNIP3L, ASH1L, MICU2, TCF4, OPA1, CHMP3, IKZF2, ELAVL1, SMC3, ATP6V0C, KIF20B, CLEC12A, FCN1, DNAJC8, DDT, CEACAM3, NFX1, SYNJ1, DCK, RPS6KC1, RPL39, SCFD2, UBE4B, RNF213, STX7, RASSF3, STXBP2, TCERG1, NIBAN1, ATP5F1B, ZMAT2, SMC1A, THADA, C1QBP, GNG2, ARHGAP17, RPL8, SGK3, SMARCC1, COP1, AFF3, PFN1, MGA, CXCL8, CHST11, AP1G1, BCL11A, EHMT1, PRTN3, FCGR3B, ZC3H13, LILRA5, FBXL13, PRP4K, EPHB1, TOP2A, SOS2, CXCR4, RPL37A, CPEB4, FGD4, ZFAND3, IST1, VAMP8, RERE, SCP2, TUBA1B, SEPTIN7, TCP11L2, FTL, SP1, SKAP2, METTL15, RPS29, HNRNPA0, RAB5IF, MACF1, C11orf58, TGFBR2, SGMS1, GRB2, RALA, UBE2E3, KIF13A, MAP4K5, CD74, H1-2, TUT7, NOTCH2, EBPL, CD81, IL6R, MAP4K3, TOR1AIP2, CYTH1, PITPNB, OSBPL1A, SUSD6, KLF7, MPEG1, CSPP1, ZEB2, MORF4L2, HCK, CEP63, MAZ, SH3BGRL3, SLC38A1, CCDC125, SVIL, COX6C, DDX21, ADIPOR2, MIA2, FGR, SNX2, MMP8, BLOC1S1, RRM1, NABP1, CLEC2B, GFPT1, UBR5, YPEL5, RAB11A, PLBD1, P2RY8, NGLY1, STMN1, IFI44L, PTAFR, ZMYND11, HCLS1, TAF7, CKAP4, IARS1, ATP6V1A, CCNL1, MSI2, RPN2, S1PR4, RANBP2, ZFR, FBXL17, NUP160, RPL17, FARS2, KANSL1, CHD6, STK10, INO80D, TMEM91, ATP5F1C, IFNAR2, SUZ12, ALOX5AP, EIF3H, YPEL3, TMEM243, TAF2, SUMO2, LASP1, DAPK2, SMIM26, RPS6, RPLP2, RAB11FIP1, SLC9A8, HNRNPK, TYROBP, PSMA7, RPS14, PDS5A, HDGF, IFT80, RPL24, BRD7, UBAP2L, RANBP1, DYNLL1, NT5C2, HSD17B11, GNA13, RIF1, RPL34, RFX7, RGS18, SPOPL, MYO1F, UGCG, ANKIB1, ANGPT1, TTC17, PILRA, ROCK2, SQOR, NRF1, FUS, ZNF652, AVL9, SPIDR, ITGAL, MCTP1, PCLAF, TUT4, SNRK, RANBP9, NFIL3, NUCB2, FXR1, IFI6, RBPJ, RPS20, CD38, CPQ, CMTM6, PIKFYVE, TGFB1, TLR8, ANXA3, TIAL1, UBA52, SND1, EAF2, ATP11B, EWSR1, SMAD2, VNN1, USP16, RICTOR, TNFSF13B, OSBPL8, USP9X, H3-3A, STK39, PSIP1, WRN, TGFBR1, FERMT3, LRCH1, CNOT8, PCM1, FCGRT, RPL18A, RPS18, NFAM1, TOX, RSF1, LGALS1, ANKRD44, ATP5F1A, NUP50, MAX, MTREX, FAR2, KMT2C, HS2ST1, SPIN1, RAC2, TANC2, IGF1R, ETNK1, CNOT4, KTN1, S100A4, NNT, NPM1, VMP1, PSMB1, USP3, GNG7, PRKDC, MYL6, HNRNPA1, VRK1, PRR14L, PCBD2, TLR4, LEMD3, HECA, RNF144B, STK26, MGMT, S100P, ATF7IP2, RPL9, UBAC2, TXNRD1, FBXO38, SMARCD2, CYTIP, SUCO, GBP1, GABARAP, NUMB, PGLYRP1, SLC11A1, TNFAIP8, TPP2, GSK3B, VIM, GLCCI1, PCDH9, ERP29, CFDP1, MT-ND2, COX5A, PLD1, EML4, HNRNPLL, CAPRIN1, FHIT, MAP3K1, BRCA1, BRWD1, HECTD1, ABRACL, TNFSF10, POGZ, R3HDM1, NSA2, ARPC1B, G0S2, RBBP6, GPI, BTF3, TMEM135, NKTR, RIPOR2, HADHA, CACUL1, EIF4E3, HERC2, SOS1, BTRC, GNPTAB, IWS1, ITGB2, VPS13A, MLXIP, PCBP2, USP24, ARL15, GAS7, UGP2, PSMA1, MGRN1, TMEM59, NFKBIZ, ABHD3, RB1, PTGES3, EZH2, ITPR2, PSMD14, MPC2, DHX36, FOXN3, CYBA, FAR1, CDC27, PDE7A, LAMTOR4, DIP2A, APMAP, RUNX2, MNDA, STAT3, EPB41L2, BST2, PTK2B, KIDINS220, NSD2, CMPK1, SRP14, BDP1, ARHGAP9, CHMP1B, RBM26, TALDO1, STAU2, TTC3, ATP1B3, CNTRL, PGD, MTMR3, IFIT1, MYB, RAB10, PTMA, UBE3A, N4BP1, BCAS3, TCF3, ATP5MC3, ITPR1, BMP2K, PARP4, MYO5A, SRRM1, TRAPPC5, EIF3F, CELF1, DNM2, UBE2L3, UBR1, RPL32, ACER3, ANKRD12, SMC5, GTF2I, CDA, QPCT, NUP88, HMBOX1, JAML, EHD1, FBXW11, LAPTM5, RGS19, ZCCHC7, HDAC9, RPS12, KRAS, ELOVL5, USP4, IFITM2, PNISR, SEPTIN6, AKIRIN2, GGNBP2, MCMBP, ZFX, VAV3, PRRC2C, BASP1, BPI, BRAF, LARS1, SRSF10, DYNC1LI1, SOCS2, WIPF1, NRIP1, RFFL, ZNF407, COX7A2, ELK3, NREP, KANSL1L, SNX10, GAPT, PATL1, EIF1B, SUPT16H, TNRC6B, TTC7A, SAMD9L, RAB8B, OAS3, TCEA1, LNPEP, H2AC6, BST1, BLOC1S2, MAP2K3, EIF4H, ATP6V0D1, GMFG, ERO1A, MOB3A, TUBB, ARHGAP24, CCDC18, CTNNB1, RBM33, FRY, PLCB1, CDKN2D, IRAK3, VCL, SFSWAP, VPREB3, SP100, MPZL3, MAP3K3, PLEK, ZDHHC17, IMPDH2, MYCBP2, TLR2, DYSF, HLA-DQA1, ZFYVE16, PSMA6, HSP90B1, EIF3A, B2M, FNBP1, SUGT1, SESTD1, RESF1, SKP1, CGGBP1, COA1, CLTA, HSPD1, CHD7, GOLGA4, JAK2, S100A12, LEF1, ATP5PB, WAS, ACTG1, SEC63, B4GALT6, SF3B1, NPL, FLT3, NQO2, HELZ, ARRDC3, SBF2, TOMM20, PSTPIP2, XRN1, VPREB1, CHURC1, MLLT10, SORL1, RPL10A, DENND5A, DENR, VPS54, EDF1, FKBP1A, MAT2A, NRDC, CEP128, PABPC1, ATP2C1, STK4, MNAT1, ZRANB2, HDAC4, SNX29, SAP18, CALM3, LITAF, PIK3CB, RNGTT, DENND1B, PAPOLA, GALNT7, NDUFS6, ULK1, ATG7, CTNNA1, OSTF1, TCF7L2, SETD5, CYRIB, YTHDC1, TRAK1, UBAP2, USP15, ABCB7, DOCK4, PTPRJ, SFMBT2, CDK13, PYGL, SCAPER, QTMAN, TNRC6A, APEX1, SSBP2, YEATS2, AGFG1, MEF2C, MYO9B, NAA15, SRSF6, CCPG1, USP9Y, STMP1, ZNRF2, XPO6, IRF1, TBC1D1, PUM3, TUBGCP3, CTDSPL2, EIF4A1, CSTA, ARRB2, BARD1, ANKUB1, NOP58, ATP5MC2, MRPL51, DYNLT1, RPTOR, HLA-DPA1, PXN, CORO1C, CRISP3, ST3GAL3, SH3RF1, PTPRC, TFDP2, S100A6, PRKRIP1, IMMT, SMURF2, NUCKS1, MCM4, SLC30A7, SPN, IGF2BP2, SHKBP1, CCT6A, GNB2, TFEC, RPS17, YLPM1, SLC25A6, NDUFB7, PROK2, H2AZ2, ADGRE5, LIMD1, ABCC1, SDCCAG8, IRF8, RPLP0, ABHD18, ZEB1, RPL31, LIMK2, CUL1, MBNL1, HINT1, SRSF2, VCPIP1, MEF2A, CNOT6L, CEP170, ATAD2, OSBPL11, KCNQ5, SREK1, KIF1B, IQCB1, FBXO11, SLC2A3, BLNK, TMED10, CPD, PLP2, TYMP, LSP1, MAP3K2, SRGN, MT-ND5, DOCK8, ANAPC5, POU2F2, PELI1, FUBP1, MDM2, TGOLN2, ANKFY1, RNF24, CCNH, CAPZA1, IL10RB, EIF3K, IL2RG, LILRB2, UBR2, LRRC75A, PSMB7, LSM7, MRPS21, ABHD17B, RAB7A, TACC3, EIF5B, CNOT2, ANTXR2, TNFRSF10C, RPS4Y1, CPT1A, RCBTB2, ACTN1, TMTC2, TAOK3, MSRB1, YBX1, RPL19, H2AZ1, TOMM7, NCOA1, PARP14, SOD2, CSNK1A1, SELENOT, STXBP5, RNPS1, SNX27, ZBED11, CKAP5, DYNC1I2, NLRC5, CD55, GPCPD1, SNRNP70, TOPBP1, UTY, CNTLN, HSPA1A, UBE2B, DGUOK, EIF4G2, UQCRH, SEMA4D, RPS24, TSPO, GCLM, APBB1IP, EEPD1, CELF2, LYZ, ESYT2, CERT1, ANO10, CSNK2A1, CCDC91, RRM2, PARP8, VKORC1L1, RBM39, RPS10, PDE4D, PBX3, UBA2, ASAH1, NRBF2, HNRNPC, USP48, ATRX, SCARB1, ERH, MIDN, EDEM1, KDM6B, PSMA5, NEGR1, PPM1G, TRAF3IP3, PDIA3, LPGAT1, BAZ1B, ZNF609, IPO9, GRK2, PRKCD, PRORP, LPCAT2, TMEM263, RPS28, LUC7L3, HHEX, EPSTI1, WWP1, SMCHD1, ARLN, JMJD1C, SLC39A11, WDR70, MSL1, UQCR11, CXCR2, KCMF1, ROMO1, ADSS2, MIF, RNASE2, PREX1, SNRPB2, ROCK1, RBM25, RPS11, MGAM, USP6NL, BCL2, APAF1, APPL1, SKIC3, IFI30, ZNF438, SCML2, HNRNPD, PHF14, GRK3, OTULINL, PIP5K1A, BNIP2, ZNF516, ARHGEF7, GAB1, PPP6R3, CCNDBP1, ZCCHC2, CARD16, ZDHHC18, TMOD3, SLC25A3, HDAC8, ZBTB44, TLE4, PRDX5, ARPP19, SATB1, ATM, EPB41, TASP1, EPC1, RPL18, ARAP2, CTBP2, ZNF280D, WASHC4, TAB2, FLOT2, MKLN1, FAM133B, TM7SF3, PHACTR4, INPP4A, OSCAR, PSMB8, CLEC11A, FNDC3B, SERBP1, TPR, CYP4F3, MICU1, CTSG, CTBS, PA2G4, SUPT3H, CASP8, LRRC8D, LRIG1, ATP6V0A1, ACADM, HDAC2, OSER1, ULK4, GAPVD1, CANX, FMNL1, RABEP1, ERCC6L2, EIF2S3, PIK3R1, CAB39, TRAPPC8, CD164, RTF2, LRRC8C, LRRC28, SMYD3, ARL6IP1, PRSS57, PIK3R5, ATXN10, MDM4, UBE2J1, STX3, NUP153, RPL30, DDX5, IPMK, GLIPR2, SNRPD1, PARP1, DENND6A, ARHGAP35, FGD3, CEACAM8, FCGR2A, ZYX, APOBEC3A, KAT2B, CC2D2A, C6orf62, MDFIC, PDE3B, HMGN1, EEF1D, RIC1, PHACTR1, TENT5A, AK3, SAMHD1, DUSP6, MBOAT7, UHRF1, NAP1L1, NAALADL2, PPP3CC, MT-ND4L, HLA-B, GIGYF2, WDR26, TRANK1, TFDP1, RAN, ADK, SLC8A1, PRDM2, LSM14A, CHD9, PPP1R12A, GNG5, RPL7, DNAJC3, RAB5C, RHEB, ADGRE3, NUP214, LIMS1, BTG1, NFAT5, CDK14, CCSER1, NEMF, TNFAIP2, PSMB9, UBE2L6, ATP5PF, STAT2, SYTL3, VPS41, COMMD6, WDR83OS, NDUFV2, ATP8A1, PDIA6, C1GALT1, BCR, RPS7, GALNT14, USP10, MAPK8, SMIM14, TMEM170B, MBD5, SAMSN1, GK, KCNJ15, MARCHF6, TET2, MTDH, LRCH3, RPL41, POLA1, SNRPG, PTEN, PRKCH, MARK3, SPAG9, HSPA8, GPSM2, FBXL4, CEP95, ASPM, NAMPT, PAN3, MXD1, ATP2B1, TAPT1, ANKRD11, RPL10, SMAP2, RHOA, RSRC1, KLF2, CSF3R, GRN, SPTBN1, HIF1A, RPL23, PIK3AP1, CPSF6, NPC2, UBA6, DHRS7, USP32, LDLRAD4, HP1BP3, SNRPD2, METAP2, ISG20, MAP4K4, ICAM3, EMB, PRKAR2A, CD47, PRRC2B, GYPC, CIT, PRKCE, RIN3, DYNC1H1, LMTK2, GLS, CHMP5, STK24, TMPO, FCHSD2, HNRNPL, BCL6, EIF3E, HNRNPUL1, GLRX, PPFIA1, PBRM1, SNX3, KIF5B, RHOG, IFNGR1, EIF2AK2, AKAP9, PARN, STK38L, MRPS27, DNTT, SPI1, SNU13, PTBP1, LSM3, KLHL24, TMSB10, TENT2, HNRNPR, MT-ND6, MAP4, OAS2, IGSF6, PKM, KMT2A, NARS2, GTF2F2, ARPC5, CTSZ, FBXL5, RPS26, FNBP4, MTMR6, RPS16, PLXDC2, VNN2, CLEC4E, RLF, PARP9, KCTD12, PIK3CA, EMP3, ZNF292, ZSWIM6, C9orf72, HSH2D, SPECC1L, PEAK1, OGA, UQCRB, AGPAT5, EHBP1, RNASEH2B, CKLF, TMEM71, PPIA, CDK19, S100A11, IL1R2, EGLN1, ZMYM2, FTO, N4BP2, PPP1R12B, FBXL20, ILF3, SCAF8, H1-3, LIPA, ATP9B, LBR, FYB1, EEF2, WDR1, NOP56, LY6E, TMBIM4, FANCL, FAF1, SLMAP, GOLPH3, RPL5, RBBP7, RABGAP1, TMSB4X, GCC2, TPM4, XBP1, ERG, SENP7, SCAI, CAPZB, SEC14L1, SH3BP5, GRAMD1B, LAP3, RNF13, DHRSX, HLA-DRB1, DOCK2, IMMP2L, PSME4, RPL38, UBE2S, STK17B, LRRK2, BCL2A1, CLEC7A, PTBP2, MYLK, NPTN, JAK1, LPP, KDM3B, THEMIS2, RBM5, HERC5, ZNF207, ERO1B, P4HB, SPG11, RPS21, TRA2A, DDX10, CREBBP, TARBP1, CAST, SYNCRIP, RPL3, PRKAR1A, FDFT1, DTL, IGF2R, OGFRL1, BTAF1, SLC6A6, CYB5R4, MAP2K4, ARPP21, HLA-C, BRCA2, PPA1, PRPF38B, AZU1, ATP5MG, TRIO, EXOC4, PHLPP1, CD302, ARID1B, LCP2, PARK7, HNRNPH1, PCNX1, ADAM9, DHX15, SAFB, XAF1, EBF1, HMGB1, FPR2, SETD2, LMNB1, PPIB, ATF4, PTTG1, NAA25, TSC22D1, ATP5MK, ACTR2, CENPK, APP, ZFC3H1, METTL9, UBB, VRK2, PLAUR, RPL23A, CBX5, ANKRD10, MT-CYB, CMTM2, KAT6B, ACTB, SOX4, ARHGAP25, INVS, MSH2, RPL37, PFKFB3, XRCC6, KHDRBS1, SRSF4, PTPRE, SSBP1, ZMIZ1, S100A8, REEP5, WDR33, SLC12A6, RGL4, MSL3, NDC80, PABPN1, ATP6V0E1, STT3B, ATP5F1E, ARPC2, BRI3, SH3RF3, NFE2L2, ERC1, RBM3, UBXN2B, FRYL, FOS, CST3, DACH1, DNMT1, ABI1, STK17A, CCT5, BPTF, DMXL2, SRRM2, CSF2RA, ACSL1, TRERF1, CERS6, SELL, FOSB, RPL6, ARHGAP26, FOXN2, SRSF7, TLN1, ABTB1, CD79B, GALNT1, PRPF40A, HACD4, RASA2, GNAS, MAPRE2
Column: 41591_2025_3623_MOESM3_ESM.xlsx-Supplementary_Table4-Unnamed_18

Genes (1633): RAPGEF2, FAF1, OFD1, RICTOR, PHACTR4, TYROBP, CENPC, IKZF2, COPE, IFITM2, MED10, SUB1, GPATCH11, CSTPP1, APRT, COX14, ZMYND8, GSN, UBE2E2, GLCCI1, SMARCA4, ZFP36L2, TRAPPC8, ZFAT, S100A8, CCT3, NUCB2, PTPRJ, SH3RF3, PCBP1, CLEC4C, GLT1D1, OSTC, FXYD5, ARHGAP11B, IFIH1, ITPR2, S100A11, S100A10, CREB1, NAALADL2, TMSB10, BRI3, PPP1CA, NFKB2, TAP1, TMA7, CSTB, SLFN5, SMPD3, UBAC2, UBL5, CERS6, ANKRD13C, POMP, TFEC, YWHAZ, SLC25A13, E2F7, COXFA4, MMS22L, SP110, YWHAB, HSBP1, RHOG, PIM3, TMEM109, NSD2, GLS, MCTP2, DENND6A, CLTA, VAMP2, NDUFA7, SSR3, UFM1, CIAO2B, CUX1, TTC7A, PTPRD, EDF1, NDUFA1, PRR5L, TRAPPC1, NF1, MOB1B, FAM13B, COMMD6, CEP57L1, GNG2, PARN, SVIL, LEF1, RPS11, CBX6, EPC1, UBAP2, SMARCA2, DDRGK1, RRM2, HMGN2, HBA1, EVI2B, EIF4A1, PLEKHO1, OPA1, KLF12, CYFIP2, ST3GAL6, CSF2RB, ATP6V0E1, ACBD6, PKD2, SATB1, NRP1, RNF149, TLR7, MARCHF3, UBE2M, LAMP5, GIGYF2, RAPGEF6, SPINK2, CPEB3, PTPN4, SCAF8, SMAD1, FIS1, PDS5A, HIGD1A, SIT1, ADA2, HLA-DPA1, PDIA6, MSH3, ZBTB33, ILK, PSME2, PLXDC2, CHD6, PTCRA, ANKHD1, CEP192, GPX7, BBX, HDAC9, PET100, MBD5, CD37, KMT2C, U2AF1L4, CDKN1A, CCDC186, LAP3, CD24, MYL12A, NBPF14, WASF1, ORAI2, NOTCH2, DEPDC1B, PLXNB2, SLC3A2, TMSB4X, AIMP1, GAB2, BCAS3, NACA, EIF4G3, CUTA, SPCS3, H1-3, LITAF, ATP5MF, NEGR1, ACTB, PRKCE, HSP90AB1, RB1, BARD1, ANXA2, MRPL41, FCER1G, PSMB8, PHF11, AP2S1, UBE2L3, ARHGAP24, CD79B, KIF18B, SQSTM1, ST6GALNAC4, MLLT10, TNRC18, KCTD12, CASD1, XPO4, NIPBL, ZNF638, ATP6V0C, IRF2BP2, ATG7, BAX, TMEM258, TCF3, MS4A4E, SREBF2, NUP98, DBI, UBC, COX7A2, CEP85L, ATXN2, PPP6R3, MGAT1, ERP29, EZR, BST2, WDR7, STK17B, MYL6, POLR2L, LMNB1, ARL4C, ALDH2, R3HDM1, CCR2, HSPG2, RIMKLB, TCF4, KIF13B, MTMR1, DNPH1, EPSTI1, SERPINF2, FYN, ARHGAP32, WWOX, LAMP1, ATP6V1F, KDM6A, CCM2, ADCY7, H3-3B, DISC1, CDK2AP2, KIAA0319L, ZDHHC20, FAM43A, FOXJ3, MKLN1, SERINC1, NDUFB2, CENPK, TNS3, RHOA, ATAD2, PRDX5, RAB29, MYDGF, LTB, SPIN1, SGK3, USP15, CD180, CFLAR, CLIC3, ANKIB1, GAPT, MYD88, SLC39A10, MEF2A, SNRNP70, NDUFAF6, USP3, NRIP1, MYLK, ME1, MZB1, SBF2, MYCL, FAAP20, SH3D19, MAP3K1, MYADM, MPPED2, RPS6KA3, PTMA, CIB1, GPR137C, DPYSL2, HLA-C, FLI1, ARF1, C1orf162, APP, RUNX3, GSTP1, ALG2, MYL12B, KIF14, ATP13A2, CCNY, GIT2, PRIM2, CLIC1, MRPS21, DYNLRB1, CLASP2, PELI2, MELK, PARPBP, ZEB1, MT-ND5, ARHGAP11A, FTL, PAXX, SAT1, SLC9A7, TACC3, CEP83, CYBB, SEC11C, AFF3, VCP, VEGFB, ZBTB44, SMCHD1, B2M, SLC44A2, APBB1IP, DEGS1, MINDY3, ADAR, EXT1, CHCHD10, PDCD6, TPX2, SMC6, HIBADH, TLE4, SYNGR2, MARCHF6, LRRC28, BTBD9, TAGLN2, AP3B1, PARP10, ZNF532, TUBA1C, EHBP1, BRCA1, PLCL2, RPL12, ZFP36, SLC35E3, PCM1, PRR13, DBNL, TSPAN13, PFN1, UBE2E1, FNBP1L, MXD4, GAS6, LAMP2, RNASET2, P2RY8, TOP2A, BTG1, SPCS2, DNTT, P2RY6, FGF13, DDHD1, TNFSF13, RNF181, DOCK11, POLA1, BOD1L1, MAP3K5, IGFLR1, PGK1, USP18, DYNLL1, WDR70, HHAT, SMC4, CHMP5, CTSC, CMSS1, TMBIM6, NCF1, RNF5, ARHGAP31, PTGDS, MSI2, MYO1E, UCP2, ATP5MC1, PHEX, PPP1R14A, CD63, PECAM1, UGGT1, FANCL, RIPOR2, NCAPG, SCFD2, KANSL1, RPL10, MDM2, XRCC4, TMEM123, ENDOG, CENPP, RAP1GAP2, FES, HINT2, MRPL36, ERGIC1, DOCK2, TMEM167A, SMIM26, FTH1, PLXNA4, NEDD8, RNGTT, CRIP1, PTPN18, KLF6, OPHN1, VPS13B, CELF2, JCHAIN, STK24, NECTIN1, NUP214, TUBB, KAT6A, CDV3, CDK5RAP2, COX8A, TXN, CD164, UBE2L6, AP2M1, KDELR2, CHST11, PARK7, TLK2, SIK3, RPS27, C18orf32, SUSD1, ARFGEF1, TMEM59, ANAPC1, SKAP2, KNTC1, PTTG1, ATAD5, IFT80, ICAM1, SLC16A7, KDM3B, RBX1, PLEKHJ1, MGLL, VPS41, EBF1, KRT10, DERL3, POLQ, DDX5, DAPK1, JMJD1C, SCAMP5, SH3BGRL3, MME, SHANK1, GLRX, H1-2, ADAM10, MX2, SLC38A1, CNN2, DNAJC1, SIGLEC6, ARHGEF18, CYBA, STAG1, DPYD, NUCKS1, KIF13A, MAP2K4, UBR5, ENPP2, SPCS1, S100A6, TAPBP, SUCLG2, SKAP1, EFR3A, SND1, OAZ1, ATP6V1G1, PAM, RAC2, RPL22L1, BTN2A2, INVS, HSPA5, NDRG1, SEC61B, PTPRE, ELMO1, ERG, SPIB, RCOR1, SERPINF1, IMMP2L, PDIA4, SENP6, PLBD2, MAML3, RPS9, MCOLN2, AKT3, TBC1D32, SERF2, RGS18, SRBD1, SMARCC1, DCK, VPREB1, HLA-DOA, CCSER1, PROC, CTSB, PHIP, CDKN2D, NT5C2, METTL15, GABPB1, NME3, GPSM3, IRAG2, NFE2L2, UBR3, FRYL, CUEDC1, UQCR11, PCNA, ERCC6L2, AQR, NEK8, RCSD1, TEX14, SPAG7, CTDNEP1, PRDX1, RFTN1, TYMS, KAT6B, TMT1A, PRMT2IP, SELENOH, ATG2B, PTBP2, KLHL20, HLA-E, SLC20A1, FHIT, PRELID2, PDE4B, FLNA, RBMS3, TCF7L2, STAT2, SNX13, CNOT2, PUM2, PHPT1, HS2ST1, VEZT, SFT2D1, TLN1, NKAIN2, ROCK2, WDPCP, TNK2, PARP8, SELPLG, SYNE1, NDUFA3, COX6A1, ANLN, VRK2, RASSF2, CFL1, ATE1, ZFAND3, TYW1, GPATCH8, RTTN, CCND3, PTK2, NREP, CA8, HELZ, CHCHD1, FOCAD, CPED1, WDR49, ATG10, RFX3, PKP4, RAB4B, CEP63, PARP12, ZNF124, GPX4, ITCH, HMGB1, OAS1, ZC4H2, APOLD1, RAD51B, SAMD9L, PDSS2, DLGAP5, OSBPL9, TUBB6, SMG6, EYA3, GTF2A2, RPS20, AIF1, NDUFS5, SETD2, FTO, SLC1A5, GZMB, VPS54, PRKCB, FOXN3, OGT, ZEB2, MPHOSPH9, ARPC5, IL2RG, NUCB1, TMEM131, DUT, SEC61G, GTF3C6, NARS1, SRGN, VKORC1L1, PPP1R9B, ANKRD44, EIF2AK2, UBXN1, RNASEH2B, UMAD1, SLC38A2, MTF2, MBTD1, ANKRD17, ZNF407, NR3C1, INO80, PAIP1, CSPP1, ATP5F1E, CKAP5, EHMT1, KRTCAP2, HERPUD1, BACH2, H2AZ1, LRPPRC, COMMD1, DRC8, TBC1D9, PIAS1, COL24A1, XYLT1, PLAC8, NEIL3, BBS9, KLHL13, TALDO1, TMEM156, PDE4D, TMCC3, ZNF704, HIVEP1, EXOC6, PALM2AKAP2, MBNL1, MYO9A, COX6B1, UBR1, CCDC91, PSMA3, TAF3, ZNF91, TMED9, UBASH3B, NBAS, MALRD1, UST, ABCA7, LMBR1, ANP32B, PGD, IDH3A, MRTFB, PDCD4, MRPL52, BABAM2, SH3BP5, PSMD7, SCO2, TRIM24, ZDHHC4, IL10RA, LIMS1, DCAF6, CCDC107, ARPP21, IL3RA, SPNS3, BRWD1, RAB31, USF2, TRPS1, ILF2, HIBCH, EXOC4, PPARA, NME2, SAMD9, UVRAG, GBF1, TNKS, HINT1, ZMIZ2, KIF5B, TNNI2, GLG1, INSYN2B, GATAD2B, S100A4, BCAS4, FLT3, EIF4A3, PTPRA, ZNF394, WDR33, TRADD, RPL41, CREB5, MLEC, SOCS2, DIP2B, LILRA4, ADGRA3, GALNT7, TCF12, MX1, NDUFB11, EIF1, TLR10, ZNF148, SNX18, PIAS2, CNP, MSRA, GDI2, IFNAR1, UTY, IRF7, AP4S1, FEZ2, TYMP, BAHCC1, ARF4, RAB8A, EFL1, C12orf57, STAT1, GMDS, AHNAK, SNRNP25, MAP1LC3B, PEX14, PPP1R14B, GTSE1, TOP2B, FKBP1A, KIAA1328, MS4A6A, DYRK1A, SLC39A6, PFKL, ANTXR2, C19orf53, HNRNPH1, PLEKHA5, TRAK1, ATP6AP2, ARPC3, MAN1A2, P4HB, BLNK, SRP14, KATNAL1, USP9Y, XAF1, TIMM13, LEMD3, SDCCAG8, SMIM5, TNFRSF17, RNASEK, VPS50, RBM8A, PCBD2, CKS2, GNAQ, PTPRM, DUSP7, MCU, PREX1, VAV2, MED12L, IGSF6, ATP11C, TMED2, CD36, LY96, MT-ND6, SMG7, CYB561A3, GYPC, ARPC4, DOCK8, RAB11FIP1, NEK7, MOB1A, CAMK1D, RPL7, CEP55, CGAS, SEC22A, RIC1, ITGAE, FARS2, CORO1A, MIB1, MARCHF2, GNB2, ARIH1, CCDC14, ASAH1, COTL1, ARFGAP3, MSRB3, LCLAT1, IRF2BPL, MPEG1, CAMKMT, STK39, SKP1, KIF15, CPQ, LDLRAD4, GNG5, IGF2BP2, CCT7, SHQ1, GSK3B, RUFY4, AMBRA1, UHRF2, SNCA, CDKAL1, BCKDHB, HSPE1, CHURC1, ARID1B, MPG, TXNDC11, TMCC1, NCOA2, RPL27A, EIF6, CENPE, NRF1, ARLN, TENT2, ANKUB1, QTMAN, TRRAP, BLVRB, RESF1, KDM5B, UXS1, MND1, FANCI, EIF1B, SELL, SFT2D2, CNTRL, BLM, GAB1, FBXO6, OST4, SIMC1, TNFSF13B, SCAND1, SESTD1, FBXW5, KANK1, PTPN11, DIAPH2, CIMAP1B, RHOU, VTI1A, SPATS2L, CTSZ, CYRIA, CD74, ATRN, CALM1, CTSD, DNASE1L3, CUL3, UTRN, SLC8A1, H4C3, HLA-DPB1, RBIS, RSRC1, ZSWIM6, DHRS7, HLA-B, SELENOK, TPP1, CASK, TMED10, DTL, VPS13A, RRAGC, LRRC8C, PTEN, RNF111, DIAPH1, FAR2, HIGD2A, GBE1, TIFAB, ARHGEF7, TNFAIP3, SERP1, ARL5C, ATRX, ARHGAP26, ATP2B4, ZNF608, RPP25, DNAJB9, RCAN3, ZNF804A, COPZ1, COMMD10, SEC63, SDK2, CHCHD3, SPTBN1, RAB11A, COMT, PATJ, PRKCA, ZNF718, TMEM50A, LCP1, NUP205, VIM, MARCHF9, REPS2, VAMP8, FHIP1A, MAPRE1, BRAF, TAF15, TPM2, FBXL17, FAM222B, CXCR3, DHX9, AKIRIN2, PBX3, RBM26, PPM1L, MLXIP, IGLL1, IRF9, COX7B, DOCK1, BPTF, RSRP1, ISG20, ARID5B, ABCA6, LIMD2, AUH, IGF1R, SORL1, ASPM, SPECC1, STIL, EPS15, SSBP2, ERC1, AKNA, PIK3R5, CIT, PDE8A, HELLS, TMEM245, NUMB, ATP9B, REPS1, RPS28, CTSH, SMURF2, FOXP1, BRK1, PUM1, HLA-A, AKR1A1, TRIM14, PRC1, RAG2, NDUFB8, LCOR, PLAGL1, PSMA2, PRKCD, JTB, KHDRBS2, S100A9, ENO1, CARD11, PSME4, SENP7, PARP14, BIRC6, CYCS, RAP1GDS1, ZMYM4, MAP7, CD9, GRAMD1B, NCOA3, SMYD3, CD2, DENND4A, SCML2, CORO1B, CLEC2D, TPM3, AP1S2, HIP1, ESD, SCAPER, RBM33, SNTB1, NR2C2, SSR4, CD68, QRSL1, RPS6KA4, ATP10A, IFNGR1, PAN3, DCAF10, OPN3, DTNBP1, ST3GAL3, MYO18A, ATP5ME, UNC119, VAV3, NFKBIZ, CHEK1, ISG15, FAM107B, CST3, FBXO11, ARL15, PFDN2, HS3ST3B1, ACAP2, PDS5B, RB1CC1, SNX20, CIB2, PIK3AP1, BACC1, CUL5, HIPK2, BAZ2B, MRPL34, CRADD, POU2F1, GNAI2, RGS10, SNRPN, EPDR1, ARID5A, BCAT1, PKN2, COX17, CDK6, SH3RF1, ZBTB20, MRPS34, MRPS6, LSP1, ZNF367, PEA15, KDM7A, TTC17, SUPT3H, ASB3, ABHD17B, RALGAPA2, CDK13, RUNX1, FCHSD2, FOXO1, SEC62, MAPK8, CENPI, ATP5IF1, CALM2, ZNHIT1, THADA, LILRB1, FRMD4B, NBEA, ATP5MC3, ARPC1B, REPIN1, STRN3, COA1, MON2, CMTM7, DAD1, TRIM25, PRKDC, PSMB3, RPRD2, COX6C, H1-10, PTK2B, TAOK3, CARMIL1, HLA-DQB1, PYCARD, CNTLN, GPHN, FBXL20, RNF38, RAB9A, JAKMIP2, PLSCR1, CPT1A, NSMCE2, PSME1, EIF5, CNOT1, SSR1, CYP46A1, ASCC1, DPP7, PRDM11, PSPC1, PCCA, ARB2A, PAWR, CLNK, PPIB, LRRC8D, CCR5, NICOL1, RNF125, DAB2, PSMB1, KIF1B, LAMTOR1, KDM4C, WDR1, LGALS2, FNBP4, DIAPH3, GUCY1A1, SLAMF7, RAB5IF, TTLL5, PSMB10, MAP2K5, BCAP31, RAC1, NFATC2IP, CACNA2D3, CD79A, RNH1, GABARAPL2, SPC25, PLCB1, UBAP1, PDE3B, DIS3L2, FCGRT, CHCHD2, PAX5, CRYM, NEDD9, CAPG, IDS, TXNIP, ATXN7, SARAF, ACTG1, PCLAF, NADK, INPP5D, ADK, AFG2A, NDUFC2, GPR183, WRN, VPREB3, ATP5F1D, TRERF1, SRI, HLA-DRB5, STT3B, MEF2C, TRIM22, ARHGDIA, TRAF3, ECT2, PIBF1, FAU, UBE3C, LILRB4, FKBP8, MICOS10, BLTP3B, AKAP12, PRKRIP1, TRAM1, DDIT4, BUB1B, FERMT3, NDUFB1, SUMO2, BANK1, LSM10, EIF2AK3, CAST, IPO7, CDK8, ZCCHC7, KLF13, PTMS, MRPS27, JUND, USP6NL, ELK3, WASHC4, LARS2, PLXNC1, CAPNS1, CLN8, AUTS2, GRN, REV3L, ALCAM, NABP1, CCNG2, ZMYM2, MACF1, ATP6V0D1, TMEM170B, TMPO, L3MBTL4, MSL3, RSF1, DST, SCMH1, OLA1, BIRC3, ZNF706, BHLHE40, SLC25A24, DDX60, MNDA, ANKRD36C, CTSS, SINHCAF, PCED1B, NSMAF, IFI44, CENPF, IMMP1L, MMRN1, HLA-DRB1, SYS1, NFATC3, DAZAP2, NCAPG2, SOX4, MAP1A, KCNQ5, JUNB, ATP6V0B, MGMT, LAT2, CLSPN, TNRC6B, TNRC6C, ZNF43, NEK1, EMP3, KCTD5, ANO6, SLC46A3, RIF1, NME8, MAP4K5, MCM9, RFX7, GMPR, H3C2, DACH1, ANXA5, SLC15A3, COG3, ITM2C, NDUFB10, CYYR1, KIF11, SPPL3, ZYX, UBE2E3, MCL1, DLG1, FAM241A, SUPT4H1, NPC2, IPO9, ARPC2, MGAT5, SMAD3, DDX18, RANBP9, C21orf58, ARID4B, CYTH1, STAT4, NDC1, OTULIN, FBXL4, SNX3, HLA-DRA, SAE1, FER, CDK19, RERE, IQGAP2, SLC15A4, PRELID1, SERPINI2, DGKD, SELENOS, CDK14, TASL, RNASE6, ACYP2, IFI44L, COP1, CDC42, LRIG2, HTT, SUMO3, ATXN1, BRCA2, HSP90AA1, INTS7, RPS6, ANAPC16, ACTR3, USP34, SCAI, SDF2L1, SCT, GLIPR1, NPC1, KPNA3, HBB, TMEM135, ITM2B, CTCF, DNAJC7, BRIP1, CALR, TBC1D22A, LPXN, ABHD6, SSR2, UQCR10, NDUFV2, ANKRD36, LHFPL2, SCN9A, RPS17, ARHGAP15, ZRANB3, TANK, COX5A, LGALS1, PSMB9, ATG101, UHRF1, ASCC3, ZNF254, NFKBIA, RPLP0, ARMH3, FCRLA, ST8SIA4, NDUFS2, SAP18, PSD3, ERO1B, B4GALT6, DLG2, IKZF1, PPDPF, RELCH, CAP1, BCR, UNC93B1, MAP2K6, GTF2F2, SPINT2, TMEM131L, CTDSPL2, GNG7, CNPY3, TMCO1, MBNL3, ALOX5AP, NDC80, ZNF827, MKI67, HDAC8, HLA-DMB, JARID2, LIME1, PLD4, TSPAN3, BAALC, MYCBP2, NASP, EIF4G2, TRAPPC9, MDN1, NUSAP1, SLC7A5, NCOA6, RELB, MBNL2, AKAP13, CHD1, ARHGAP35, ABHD2, PSAP, KIF4A, PCDH9, CLASP1, HLA-F, PHLPP1, IL6ST, GM2A, SSH2, VDAC3, ZMIZ1, DRAP1, ATP5MK, ATOX1, LCORL, OAS2, ARL6IP5, DNAJA1, SYK, LYZ, INSR, UBR2, OXCT1, CCS, ITPR1, NAGK, HMGB2, CEP128, EVL, HLA-DQA1, RAG1, RABAC1, MLF2, NAV1, PLP2, DCAF1, LUC7L2, ASH1L, CD109, RALGPS2, STXBP5, COX5B, TNFSF10, LY6E, BTG2, SPIDR, LPAR1, HSPA8, UBE2J1, ZNF618, LRBA, INPP4B, TFDP2, NOP10, C11orf58, LAMTOR5, IRF4, SAMD12, PPP3CA, CRIM1, SLC7A11, STK32B, SLC12A6, APCDD1, DYM, DOCK5, FBP1, GRINA, RPL23, ZNF595, ATP8B4, PPP1R15A, BCL2, KANSL1L, PPP1R12A, MAP4K3, ASPH, M6PR, TAF10, NAPA, DIPK1A, RASA2, GABARAP, ETV6, CD44, IFI35, SETD5, TAPT1, SEPTIN1, PIKFYVE, HSP90B1, MAN2B1, RPL36AL, MANF, LYSMD2, NDUFB3, PLEK, RUNX2, FNDC3A, MPRIP, PNRC1, PRRC2B, KNL1, MAPRE2, ATP6AP1, TASP1, ULK4, MCTP1, RFC3, NLK, TAF2, TRPM2, KIAA0586, TOGARAM1, YBX3, MYB, ZNF609, UBE2R2, TUBA1A, CD4, ZHX2, SEL1L3, CYSTM1, EPHA4, IFI16, HBA2, JAML, TBC1D5, FBXW7, EZH2, VOPP1, ESYT2, CPSF6, TOX, E2F5, SOS1, HLA-DMA, TRAF4
Column: 41591_2025_3623_MOESM3_ESM.xlsx-Supplementary_Table4-Unnamed_37

Paper: PMC12176642 (part 2 of 10)
